Source: Rummagene, which extracts columns of genes from supplementary tables. Genes are given as human symbols even where the study used another organism, and not in the table's order.

Genes (11): CD33, CD36, CD44, CD47, CD52, CD93, CD96, CD99, DPP4, IL3RA, KIT
Column: WJSC-11-476.nxml--CD
Caption: to the chronic phase of CML in which CML LSCs are defined in the CD**3**  Chronic myeloid leukemia and acute myeloid leukemia stem cell markers for detection and selective targetingCD25CD26CD33CD36CD44CD47CD52CD93CD96CD99CD117CD123-

Paper: PMC6716085
